Gene lists read by software from the paper's tables and supplementary files (Rummagene). Names were converted to human gene symbols, whatever the organism studied; row order is not kept.

Genes (8): ALB, ACTBL2, ACTN4, ABCF2, ACTB, ANXA2, ANXA1, ALDOA
Column: ijbsv20p4341s1.pdf-0-ABAT

Genes (23): CNP, ARF3, CFL1, DNM1, CALM3, PLEKHM1, CLTC, CTSD, AP2B1, COL2A1, CAPZB, DOCK9, CANX, CS, COL9A2, ATP5PB, CLTA, ATP5F1B, ATP1A3, CALR, CAMK2B, DCD, CKB
Column: ijbsv20p4341s1.pdf-1-AP1G2

Genes (15): HPCAL1, KRT14, KRT15, HSPA8, IRGM, KRT1, KPRP, IDH3G, HPX, KRT10, INA, HSP90AA1, HRNR, HSPA5, IDH3A
Column: ijbsv20p4341s1.pdf-3-HNRNP

Genes (28): PPP3R1, PRSS1, KRT77, PPP3CA, PCBP2, NSF, NPM1, LDHA, NUCLEOLIN, PYGB, PURA, MDH1, KRT17, MDH2, KRT8, KRT18, RAB3A, KRT9, LDHB, COXFA4, PRDX1, MBP, KRT2, PARK7, PKM, KRT5, MYL6, LYZ
Column: ijbsv20p4341s1.pdf-4-KRT16

Genes (24): RPLP2, RPL11, SYN2, RPL23, RPLP0, RPL15, RAC2, RAN, STXBP1, RPL10, STX1B, SNCA, SET, RPL18, RPS3A, S100A7, RPS16, SUCLA2, SNRPN, SNAP25, SIRT2, RPL14, RPS3, RPS5
Column: ijbsv20p4341s1.pdf-5-RAB7A

Genes (16): YWHAG, TPPP, TUBB4B, VAMP2, TUBA4B, TXN, VDAC2, YWHAZ, TUBA4A, TPM1, YWHAH, SYT2, TPM3, VCP, VDAC1, UBC
Column: ijbsv20p4341s1.pdf-6-SYP

Paper: PMC11379075
